Paper: PMC7394543
Source: Rummagene, which extracts columns of genes from supplementary tables. Genes are given as human symbols even where the study used another organism, and not in the table's order.

Column: elife-58954-supp2.xlsx-Supplementary_File_2E-Unnamed_5
Caption: SM was significantly heritable. A complete heritability table for all lipids is presented in **Supplementary file 2A**  (A) Full heritability list for all lipids. HA - Heritabiltiy; HC - Shared envrionmental component; HE - Unique environmental component; MZICC - Intraclass correlation in MZ twins; DZICC - Intraclass correlation in DZ twin; LT and UT denote lower and upper confidence limits; SignificantlyHeritable = 1 if declared heritable and 0 if not significantly heritable; SigProbAssoc = 1 if at least one gene expression probe is associated with the lipid; 0 if none is associated. (B) Sex heterogeneity test. Only significantly heritable lipids from (B) included. HA - Heritabiltiy; HC - Shared envrionmental component; HE - Unique environmental component; MZICC - Intraclass correlation in MZ twins; DZICC - Intraclass correlation in DZ twins; LT and UT denote lower and upper confidence limits; f denotes females, m denotes males; Hom_Pval is the p-value for the sex heterogenity test (p<0.05 indicates significant sex differences in heritability for that lipid); ICCmf - Intraclass correlation coefficient between opposite sex pairs. (C) ACE Age-related changes. Listed are heritability estimates for lipids at various ages (65 to 95). (D) Significant probe associations. Nprobes = Number of significantly associated gene expression probes with the lipid. NusedInModel = number of probes used for the calculation of variance explained after fitting the penalised regression model. (E) Significant transcript association with lipids. (F) Lipid-gene table. Entry one in the table indicates a significantly associated gene probe in the column with the lipid in the row and 0 indicates no association. (G) Lipid-gene by saturation index. RowSum is the sum of lipids significantly associated with a probe in each saturation level. RowSum_sigherit is the sum of heritable lipids significantly associated with a probe. Rowsum_nonsig is the sum of non-heritable lipids significantly associated with a probe. (H) Lipid-gene by total carbons. (I) Lipid expression associations with DNA methylation at CpG sites close to gene transcripts significantly associated with lipids. (J) Gene expression associations with DNA methylation at CpG sites close to gene transcripts significantly associated with lipids
Genes (461): ABCG1 ABHD10 ABHD2 ABHD3 ABHD5 ABTB1 ACSL1 ACTN1 ADAM22 ADAM8 ADGRE3 ADGRG3 ADSL AGTRAP ALOX5 ALOX5AP ALPK1 ALPL ANTXR2 AP1S2 APBB1IP APH1B APIP APMAP APOL3 AQP9 ARAP1 ARAP3 ARHGAP25 ARHGAP27 ARHGDIB ARID3A ARL5A ASF1B ATM ATP5ME ATP5MG ATP5PB ATP5PF ATP5PO ATP6V0B ATP6V1B2 ATP6V1G1 B4GALT5 B9D2 BASP1 BCL3 BCL6 BEST1 BIRC3 BRIX1 C1RL C3orf62 C5AR1 C5AR2 CACNG6 CAMSAP2 CANT1 CAP1 CARD14 CASC3 CASP9 CBL CCNJL CD3D CD46 CD52 CEBPB CEBPD CEBPG CEP19 CERS2 CHMP2A CHST15 CKS1B CKS2 CLNS1A CMC2 CMTM6 CNN2 COMMD3 COMMD6 CORO1A COX6A1 COX6C COX7B COX7C CPA3 CPQ CR1 CRLF3 CSE1L CSF3R CSKMT CSNK1D CWC15 CXCR1 CXCR2 CYBA DARS1 DCUN1D4 DDX1 DENR DGCR2 DHX15 DNTTIP1 DPF2 DPH5 DPM1 DPY30 DYSF EEF1A1 EEF1B2 EEF1D EEF1E1 EIF2A EIF3E EIF3H ELF4 ELL EMG1 ENY2 ETS2 FAM53C FAR2 FASTKD1 FAU FBXO33 FCGR2A FCGR2C FCGR3A FCGR3B FLOT1 FLOT2 FPR1 FPR2 FRAT1 FRAT2 FSCN1 FYB1 GAB2 GATA2 GNL3 GOLM2 GP1BB GRPEL2 H2AC18 H2AC19 H3-3A HBP1 HCK HDC HERC4 HINT1 HLA-B HLA-E HLX HMGCS1 HNMT HS1BP3 ICAM3 ICOS IFITM2 IGF2R IL10RB IL17RA IL1R2 IL6R ILK IMPA2 IMPDH1 INKA2 INPP5A IQSEC1 ITGA5 ITGAM ITM2B ITPRIP KDM3A KDM6B KLHL21 KRIT1 KRT23 LAMP2 LASP1 LAT2 LILRA2 LILRA6 LILRB3 LITAF LPAR6 LRG1 LRP10 LRRC25 LSM3 LSM5 LYN MAEA MAK MANSC1 MAP3K5 MAP3K8 MAPK1 MAPK3 MBOAT7 MCL1 MCUB METAP2 MGAM MID1IP1 MKNK2 MME MMP25 MMP9 MRPL13 MRPL14 MRPL22 MRPL3 MRPL32 MRPL36 MRPL47 MRPL54 MRPS33 MSRB1 MTMR3 MYADM NAA20 NAE1 NCF1 NCF2 NCF4 NCOA1 NDEL1 NDUFAF1 NDUFAF5 NDUFS4 NFIL3 NHSL2 NIBAN1 NIT2 NLRP12 NRM NSA2 NSMCE2 NUAK2 NUP107 OCIAD2 OSBPL1A OSBPL2 OSTF1 PACSIN2 PAIP2 PANX2 PDLIM7 PECAM1 PELI1 PFDN5 PFKFB4 PGD PHC2 PHF21A PILRA PISD PLAUR PLCG2 PLEKHG3 PLIN3 PLXDC2 POLE4 PPP1R15A PPP1R18 PPP2CB PRAMEF13 PREX1 PRICKLE4 PRKAR1A PRKCD PRORP PRRT1 PSG1 PSG11 PSG2 PSG3 PSG9 PSMA4 PSMA6 PSMC6 PSMD10 PTAFR PTRHD1 PURB PYGL RAB11FIP1 RAC2 RAF1 RALB RBM12 RBM23 RBMS1 REPS2 RERE RFX2 RHEX RHOG RILPL1 RIPOR2 RNASEK RNF19B RNF24 RNF44 ROCK1 ROPN1L RP2 RPA3 RPAIN RPL11 RPL13 RPL13A RPL17 RPL17-C18orf32 RPL23 RPL24 RPL26 RPL27 RPL31 RPL34 RPL35 RPL39 RPL4 RPL41 RPL5 RPL6 RPL7 RPL9 RPS10 RPS14 RPS15A RPS17 RPS18 RPS24 RPS27 RPS27L RPS29 RPS3A RPS6 RPS9 RPSA RPSA2 RSL24D1 RSRP1 RTF2 RTN3 RWDD1 S100A11 S1PR4 SARAF SBNO2 SEC11A SELL SEMA4B SERPINA1 SF3B1 SIRPA SLC15A3 SLC15A4 SLC16A3 SLC19A1 SLC25A44 SLC30A9 SLC36A1 SLC43A2 SLC44A2 SLC45A3 SLC45A4 SLC9A1 SLCO3A1 SLX4 SMAP2 SNRK SNRPD2 SNRPG SOD2 SORL1 SP1 SPI1 SRP9 SSH2 ST3GAL4 ST6GALNAC2 STAT3 STAT5B STK40 STX3 SUB1 SUPT4H1 SVIL SYF2 TAGLN2 TALDO1 TBC1D14 TBC1D4 TCN1 TDG TENT2 TGFBR2 THOC5 TIMP2 TIPIN TKT TMEM140 TMEM14C TMEM164 TMEM42 TNFRSF10B TNFRSF1A TOM1 TOMM6 TOMM7 TPST2 TPT1 TRAT1 TREML2 TRIM51 TRIM8 TRMT10C TSEN34 TUBA1A TUBA4A TYROBP UBN1 UBTD1 ULK1 UNC50 URI1 USB1 VAMP8 VCL VIM VPS29 VPS37C VPS8 WAS WBP2 WDR75 WWC3 WWP1 XKR8 XPO6 YIPF3 ZBED1 ZDHHC18 ZFAND1 ZFYVE16 ZNF263 ZNF319 ZNF613 ZNF627 ZNF746 ZNHIT3 ZYX ZZZ3

Column: elife-58954-supp2.xlsx-Supplementary_File_2E-Unnamed_6
Genes (453): ABCG1 ABHD10 ABHD2 ABHD3 ABHD5 ABTB1 ACSL1 ACTN1 ADAM22 ADAM8 ADGRE3 ADGRG3 ADSL AGTRAP ALOX5 ALOX5AP ALPK1 ALPL ANTXR2 AP1S2 APBB1IP APH1B APIP APMAP APOL3 AQP9 ARAP1 ARAP3 ARHGAP25 ARHGAP27 ARHGDIB ARID3A ARL5A ASF1B ATM ATP5ME ATP5MG ATP5PB ATP5PF ATP5PO ATP6V0B ATP6V1B2 ATP6V1G1 B4GALT5 B9D2 BASP1 BCL3 BCL6 BEST1 BIRC3 BRIX1 C1RL C3orf62 C5AR1 C5AR2 CACNG6 CAMSAP2 CANT1 CAP1 CARD14 CASC3 CASP9 CBL CCN3 CCNJL CD3D CD46 CD52 CEBPB CEBPD CEBPG CEP19 CERS2 CHMP2A CHST15 CKS1B CKS2 CLNS1A CMC2 CMTM6 CNN2 COMMD3 COMMD6 CORO1A COX6A1 COX6C COX7B COX7C CPA3 CPQ CR1 CRLF3 CSE1L CSF3R CSKMT CSNK1D CXCR1 CXCR2 CYBA DARS1 DCUN1D4 DDX1 DENR DGCR2 DHX15 DNTTIP1 DPF2 DPH5 DPM1 DPY30 DYSF EEF1A1 EEF1B2 EEF1D EEF1E1 EIF2A EIF3E EIF3H ELF4 ELL EMG1 ENY2 ETS2 FAM53C FAR2 FASTKD1 FAU FBXO33 FCGR2A FCGR3A FCGR3B FLOT1 FLOT2 FPR1 FPR2 FRAT1 FRAT2 FSCN1 FYB1 GAB2 GATA2 GNL3 GOLM2 GP1BB GRPEL2 H2BC4 H3-3A HBP1 HCK HDC HERC4 HINT1 HLA-B HLA-E HLX HMGCS1 HNMT HS1BP3 ICAM3 ICOS IFITM2 IGF2R IL10RB IL17RA IL1R2 IL6R ILK IMPA2 IMPDH1 INKA2 INPP5A IQSEC1 ITGA5 ITGAM ITM2B ITPRIP KDM3A KDM6B KLHL21 KRIT1 KRT23 LAMP2 LASP1 LAT2 LILRA2 LILRA6 LILRB3 LITAF LPAR6 LRG1 LRP10 LRRC25 LSM3 LSM5 LYN MAEA MAK MANSC1 MAP3K5 MAP3K8 MAPK1 MAPK3 MBOAT7 MCL1 MCUB METAP2 MGAM MID1IP1 MKNK2 MME MMP25 MMP9 MRPL13 MRPL14 MRPL22 MRPL3 MRPL32 MRPL36 MRPL47 MRPL54 MRPS33 MSRB1 MTMR3 MYADM NAA20 NAE1 NCF1 NCF2 NCF4 NCOA1 NDEL1 NDUFAF1 NDUFAF5 NDUFS4 NFIL3 NHSL2 NIBAN1 NIT2 NLRP12 NRM NSA2 NSMCE2 NUAK2 NUP107 OCIAD2 OSBPL1A OSBPL2 OSTF1 PACSIN2 PAIP2 PANX2 PDLIM7 PECAM1 PELI1 PFDN5 PFKFB4 PGD PHC2 PHF21A PILRA PISD PLAUR PLCG2 PLEKHG3 PLIN3 PLXDC2 POLE4 PPP1R15A PPP1R18 PPP2CB PREX1 PRKAR1A PRKCD PRRT1 PSG1 PSG11 PSG2 PSG3 PSG9 PSMA4 PSMA6 PSMC6 PSMD10 PTAFR PTRHD1 PURB PYGL RAB11FIP1 RAC2 RAF1 RALB RBM12 RBM23 RBMS1 REPS2 RERE RFX2 RHEX RHOG RILPL1 RIPOR2 RNASEK RNF19B RNF24 RNF44 ROCK1 ROPN1L RP2 RPA3 RPAIN RPL11 RPL13 RPL13A RPL17 RPL17-C18orf32 RPL23 RPL24 RPL26 RPL27 RPL31 RPL34 RPL35 RPL39 RPL4 RPL41 RPL5 RPL6 RPL7 RPL9 RPS10 RPS14 RPS15A RPS17 RPS18 RPS24 RPS27 RPS27L RPS29 RPS3A RPS6 RPS9 RPSA RSL24D1 RSRP1 RTF2 RTN3 RWDD1 S100A11 S1PR4 SARAF SBNO2 SEC11A SELL SEMA4B SERPINA1 SF3B1 SIRPA SLC15A3 SLC15A4 SLC16A3 SLC19A1 SLC25A44 SLC30A9 SLC36A1 SLC43A2 SLC44A2 SLC45A3 SLC45A4 SLC9A1 SLCO3A1 SLX4 SMAP2 SNRK SNRPD2 SNRPG SORL1 SP1 SPI1 SRP9 SSH2 ST3GAL4 ST6GALNAC2 STAT3 STAT5B STK40 STX3 SUB1 SUPT4H1 SVIL SYF2 TAGLN2 TALDO1 TBC1D14 TBC1D4 TCN1 TDG TENT2 TGFBR2 THOC5 TIMP2 TIPIN TKT TMEM140 TMEM14C TMEM164 TMEM42 TNFRSF10B TNFRSF1A TOM1 TOMM6 TOMM7 TPST2 TPT1 TRAT1 TREML2 TRIM51 TRIM8 TRMT10C TSEN34 TUBA1A TUBA4A TYROBP UBN1 UBTD1 ULK1 UNC50 URI1 USB1 VAMP8 VCL VIM VPS29 VPS37C VPS8 WAS WBP2 WDR75 WWC3 WWP1 XKR8 XPO6 YIPF3 ZBED1 ZDHHC18 ZFAND1 ZFYVE16 ZNF263 ZNF319 ZNF613 ZNF627 ZNF746 ZYX ZZZ3

Column: elife-58954-supp2.xlsx-Supplementary_File_2G-Lipid-Gene_By_Saturation_Index; elife-58954-supp2.xlsx-Supplementary_File_2H-Lipid-Gene_By_Total_Carbons
Genes (458): ABCG1 ABHD10 ABHD2 ABHD3 ABHD5 ABTB1 ACSL1 ACTN1 ADAM22 ADAM8 ADGRE3 ADGRG3 ADSL AGTRAP ALOX5 ALOX5AP ALPK1 ALPL ANTXR2 AP1S2 APBB1IP APH1B APIP APMAP APOL3 AQP9 ARAP1 ARAP3 ARHGAP25 ARHGAP27 ARHGDIB ARID3A ARL5A ASF1B ATM ATP5ME ATP5MG ATP5PB ATP5PF ATP5PO ATP6V0B ATP6V1B2 ATP6V1G1 B4GALT5 B9D2 BASP1 BCL3 BCL6 BEST1 BIRC3 BRIX1 C1RL C3orf62 C5AR1 C5AR2 CACNG6 CAMSAP2 CANT1 CAP1 CARD14 CASC3 CASP9 CBL CCNJL CD3D CD46 CD52 CEBPB CEBPD CEBPG CEP19 CERS2 CHMP2A CHST15 CKS1B CKS2 CLNS1A CMC2 CMTM6 CNN2 COMMD3 COMMD6 CORO1A COX6A1 COX6C COX7B COX7C CPA3 CPQ CR1 CRLF3 CSE1L CSF3R CSKMT CSNK1D CWC15 CXCR1 CXCR2 CYBA DARS1 DCUN1D4 DDX1 DENR DGCR2 DHX15 DNTTIP1 DPF2 DPH5 DPM1 DPY30 DYSF EEF1A1 EEF1B2 EEF1D EEF1E1 EIF2A EIF3E EIF3H ELF4 ELL EMG1 ENY2 ETS2 FAM53C FAR2 FASTKD1 FAU FBXO33 FCGR2A FCGR2C FCGR3A FCGR3B FLOT1 FLOT2 FPR1 FPR2 FRAT1 FRAT2 FSCN1 FYB1 GAB2 GATA2 GNL3 GOLM2 GP1BB GRPEL2 H2AC18 H2AC19 H3-3A HBP1 HCK HDC HERC4 HINT1 HLX HMGCS1 HNMT HS1BP3 ICAM3 ICOS IFITM2 IGF2R IL10RB IL17RA IL1R2 IL6R ILK IMPA2 IMPDH1 INKA2 INPP5A IQSEC1 ITGA5 ITGAM ITM2B ITPRIP KDM3A KDM6B KLHL21 KRIT1 KRT23 LAMP2 LASP1 LAT2 LILRA2 LILRA6 LILRB3 LITAF LPAR6 LRG1 LRP10 LRRC25 LSM3 LSM5 LYN MAEA MAK MANSC1 MAP3K5 MAP3K8 MAPK1 MAPK3 MBOAT7 MCL1 MCUB METAP2 MGAM MID1IP1 MKNK2 MME MMP25 MMP9 MRPL13 MRPL14 MRPL22 MRPL3 MRPL32 MRPL36 MRPL47 MRPL54 MRPS33 MSRB1 MTMR3 MYADM NAA20 NAE1 NCF1 NCF2 NCF4 NCOA1 NDEL1 NDUFAF1 NDUFAF5 NDUFS4 NFIL3 NHSL2 NIBAN1 NIT2 NLRP12 NRM NSA2 NSMCE2 NUAK2 NUP107 OCIAD2 OSBPL1A OSBPL2 OSTF1 PACSIN2 PAIP2 PANX2 PDLIM7 PECAM1 PELI1 PFDN5 PFKFB4 PGD PHC2 PHF21A PILRA PISD PLAUR PLCG2 PLEKHG3 PLIN3 PLXDC2 POLE4 PPP1R15A PPP1R18 PPP2CB PRAMEF13 PREX1 PRICKLE4 PRKAR1A PRKCD PRORP PRRT1 PSG1 PSG11 PSG2 PSG3 PSG9 PSMA4 PSMA6 PSMC6 PSMD10 PTAFR PTRHD1 PURB PYGL RAB11FIP1 RAC2 RAF1 RALB RBM12 RBM23 RBMS1 REPS2 RERE RFX2 RHEX RHOG RILPL1 RIPOR2 RNASEK RNF19B RNF24 RNF44 ROCK1 ROPN1L RP2 RPA3 RPAIN RPL11 RPL13 RPL13A RPL17 RPL23 RPL24 RPL26 RPL27 RPL31 RPL34 RPL35 RPL39 RPL4 RPL41 RPL5 RPL6 RPL7 RPL9 RPS10 RPS14 RPS15A RPS17 RPS18 RPS24 RPS27 RPS27L RPS29 RPS3A RPS6 RPS9 RPSA RPSA2 RSL24D1 RSRP1 RTF2 RTN3 RWDD1 S100A11 S1PR4 SARAF SBNO2 SEC11A SELL SEMA4B SERPINA1 SF3B1 SIRPA SLC15A3 SLC15A4 SLC16A3 SLC19A1 SLC25A44 SLC30A9 SLC36A1 SLC43A2 SLC44A2 SLC45A3 SLC45A4 SLC9A1 SLCO3A1 SLX4 SMAP2 SNRK SNRPD2 SNRPG SOD2 SORL1 SP1 SPI1 SRP9 SSH2 ST3GAL4 ST6GALNAC2 STAT3 STAT5B STK40 STX3 SUB1 SUPT4H1 SVIL SYF2 TAGLN2 TALDO1 TBC1D14 TBC1D4 TCN1 TDG TENT2 TGFBR2 THOC5 TIMP2 TIPIN TKT TMEM140 TMEM14C TMEM164 TMEM42 TNFRSF10B TNFRSF1A TOM1 TOMM6 TOMM7 TPST2 TPT1 TRAT1 TREML2 TRIM51 TRIM8 TRMT10C TSEN34 TUBA1A TUBA4A TYROBP UBN1 UBTD1 ULK1 UNC50 URI1 USB1 VAMP8 VCL VIM VPS29 VPS37C VPS8 WAS WBP2 WDR75 WWC3 WWP1 XKR8 XPO6 YIPF3 ZBED1 ZDHHC18 ZFAND1 ZFYVE16 ZNF263 ZNF319 ZNF613 ZNF627 ZNF746 ZNHIT3 ZYX ZZZ3

Column: elife-58954-supp2.xlsx-Supplementary_File_2J-Gene_expression_associations_with_DNA_methylation_at_CpG_sites_close_to_gene_transcripts_significantly_associated_with_lipids
Genes (426): ABCG1 ABHD10 ABHD2 ABHD3 ABHD5 ABTB1 ACSL1 ACTN1 ADAM22 ADAM8 ADGRE3 ADGRG3 ADSL AGTRAP ALOX5 ALOX5AP ALPK1 ALPL ANTXR2 AP1S2 APBB1IP APH1B APIP APMAP APOL3 AQP9 ARAP1 ARAP3 ARHGAP25 ARHGAP27 ARHGDIB ARID3A ARL5A ASF1B ATM ATP5ME ATP5MG ATP5PB ATP5PF ATP6V0B ATP6V1B2 ATP6V1G1 B4GALT5 B9D2 BASP1 BCL3 BCL6 BEST1 BIRC3 BRIX1 C1RL C3orf62 C5AR1 C5AR2 CACNG6 CAMSAP2 CANT1 CAP1 CARD14 CASC3 CASP9 CBL CCNJL CD3D CD46 CD52 CEBPB CEBPD CEBPG CEP19 CERS2 CHMP2A CHST15 CKS1B CKS2 CLNS1A CMC2 CMTM6 CNN2 COMMD3 COMMD6 CORO1A COX6A1 COX6C COX7B COX7C CPA3 CPQ CR1 CRLF3 CSE1L CSF3R CSKMT CSNK1D CXCR1 CXCR2 CYBA DARS1 DCUN1D4 DDX1 DENR DGCR2 DHX15 DNTTIP1 DPF2 DPH5 DPM1 DPY30 DYSF EEF1A1 EEF1B2 EEF1D EEF1E1 EIF2A EIF3E EIF3H ELF4 ELL ENY2 ETS2 FAM53C FAR2 FASTKD1 FAU FBXO33 FCGR2A FCGR3A FLOT1 FLOT2 FPR1 FPR2 FRAT1 FRAT2 FSCN1 FYB1 GAB2 GATA2 GNL3 GOLM2 GRPEL2 H2AC18 H3-3A HBP1 HCK HDC HERC4 HINT1 HLA-B HLX HMGCS1 HNMT HS1BP3 ICAM3 ICOS IFITM2 IGF2R IL10RB IL17RA IL1R2 IL6R ILK IMPA2 IMPDH1 INKA2 INPP5A IQSEC1 ITGA5 ITGAM ITM2B ITPRIP KDM3A KDM6B KLHL21 KRIT1 KRT23 LAMP2 LASP1 LAT2 LILRA2 LILRB3 LITAF LPAR6 LRG1 LRP10 LRRC25 LSM3 LSM5 LYN MAEA MAK MANSC1 MAP3K5 MAP3K8 MAPK1 MAPK3 MCL1 MCUB METAP2 MGAM MID1IP1 MKNK2 MME MMP25 MMP9 MRPL13 MRPL14 MRPL22 MRPL3 MRPL32 MRPL47 MRPL54 MRPS33 MSRB1 MTMR3 MYADM NAA20 NAE1 NCF2 NCF4 NCOA1 NDEL1 NDUFAF1 NDUFAF5 NDUFS4 NFIL3 NHSL2 NIBAN1 NIT2 NLRP12 NRM NSA2 NSMCE2 NUAK2 NUP107 OCIAD2 OSBPL1A OSBPL2 OSTF1 PACSIN2 PAIP2 PANX2 PDLIM7 PELI1 PFDN5 PFKFB4 PGD PHC2 PHF21A PILRA PISD PLAUR PLCG2 PLEKHG3 PLIN3 PLXDC2 POLE4 PPP1R15A PPP1R18 PPP2CB PRAMEF13 PREX1 PRICKLE4 PRKAR1A PRKCD PRORP PRRT1 PSG3 PSG9 PSMA4 PSMC6 PSMD10 PTAFR PTRHD1 PURB PYGL RAB11FIP1 RAC2 RAF1 RALB RBM12 RBM23 REPS2 RERE RFX2 RHOG RILPL1 RIPOR2 RNASEK RNF19B RNF24 RNF44 ROPN1L RP2 RPA3 RPAIN RPL11 RPL13 RPL13A RPL17-C18orf32 RPL23 RPL26 RPL27 RPL31 RPL34 RPL39 RPL4 RPL5 RPL6 RPL9 RPS14 RPS15A RPS17 RPS24 RPS27 RPS27L RPS29 RPS3A RPS6 RPS9 RSL24D1 RSRP1 RTF2 RTN3 RWDD1 S100A11 S1PR4 SARAF SBNO2 SEC11A SELL SEMA4B SERPINA1 SF3B1 SIRPA SLC15A3 SLC15A4 SLC16A3 SLC19A1 SLC25A44 SLC30A9 SLC36A1 SLC43A2 SLC44A2 SLC45A3 SLC45A4 SLC9A1 SLCO3A1 SLX4 SMAP2 SNRK SNRPD2 SOD2 SORL1 SP1 SPI1 SRP9 SSH2 ST3GAL4 ST6GALNAC2 STAT3 STAT5B STK40 STX3 SUB1 SUPT4H1 SVIL SYF2 TAGLN2 TALDO1 TBC1D14 TBC1D4 TCN1 TDG TENT2 TGFBR2 THOC5 TIMP2 TIPIN TMEM140 TMEM14C TMEM164 TMEM42 TNFRSF10B TNFRSF1A TOM1 TOMM7 TPST2 TPT1 TRAT1 TREML2 TRIM51 TRIM8 TRMT10C TUBA1A TUBA4A TYROBP UBN1 UBTD1 ULK1 UNC50 URI1 USB1 VAMP8 VCL VIM VPS29 VPS37C VPS8 WAS WBP2 WDR75 WWC3 WWP1 XKR8 XPO6 YIPF3 ZDHHC18 ZFAND1 ZFYVE16 ZNF263 ZNF319 ZNF613 ZNF627 ZNF746 ZYX ZZZ3
